Source: Rummagene, which extracts columns of genes from supplementary tables. Genes are given as human symbols even where the study used another organism, and not in the table's order.

Genes (5): CYP1A1, CYP2C8, CYP2E1, CYP2J2, CYP3A4
Column: v1.xml-Table_2-Unnamed_0

Paper: PMC3958942
